Paper: PMC8570100
Gene lists read by software from the paper's tables and supplementary files (Rummagene). Names were converted to human gene symbols, whatever the organism studied; row order is not kept.

Column: BMRI2021-9026918.nxml--ID
Caption: genes associated with OS of gastric cancer with univariable Cox regression analysis (Figure 2(a); **Table 1**  Prognosis-related EMT-related gene signatures for gastric cancer by univariate Cox regression analysisTHBS2SFRP1COL5A1LOXPCOLCE2CDH11SFRP4MATN3NID2MYL9FN1PRRX1LUMDCNFBLN1MFAP5ACTA2
Genes (18): ADAM12, BGN, CALU, COL1A1, COL1A2, COL3A1, COL4A1, COL5A2, CTHRC1, DKK1, FAP, INHBA, PDGFRB, SERPINE1, SPARC, THY1, TIMP1, VCAN

Column: BMRI2021-9026918.nxml--ID_1
Genes (17): ACTA2, CDH11, COL5A1, DCN, FBLN1, FN1, LOX, LUM, MATN3, MFAP5, MYL9, NID2, PCOLCE2, PRRX1, SFRP1, SFRP4, THBS2
